Paper: PMC8912491
Gene lists read by software from the paper's tables and supplementary files (Rummagene). Names were converted to human gene symbols, whatever the organism studied; row order is not kept.

Column: plants-11-00671.nxml--Traits
Caption: complex outcome of various characters, whereas its component traits were treated as causal variables. **Table 8**  Path coefficient based on genotypic correlation analysis for Sclerotinia stem rot resistance assessment parameters and yield component traits indicating direct effect (diagonal and bold) and indirect effect (above and below diagonal) on seed yield in Indian mustardDFDMPHNPBNSBMSLNSMSSLNSSTSWOCMLLDSI
Genes (7): NPB, DMPK, P4HB, KMT2A, CFD, MFN2, BGLAP

Column: plants-11-00671.nxml--Characters
Genes (8): NPB, P4HB, BGLAP, CFD, MFN2, SYP, DMPK, KMT2A
